Paper: PMC6961417
Gene lists read by software from the paper's tables and supplementary files (Rummagene). Names were converted to human gene symbols, whatever the organism studied; row order is not kept.

Column: wellcomeopenres-4-17427.nxml--Target_gene
Caption: and 40 cycles of 15 sec at 95°C and 1 min at 60°C ( **Table 2**)  TaqMan gene expression assaysINSIDEPAMNEUROD1GAPDHTBPPPIASLC30A8DDIT3XBP1sHSPA5ATF6ATF4
Genes (5): INS, SLC30A8, PAM, IDE, NEUROD1
